Gene lists read by software from the paper's tables and supplementary files (Rummagene). Names were converted to human gene symbols, whatever the organism studied; row order is not kept.

Genes (700): ADNP ALX3 AR ARGFX ARNT2 ASCL1 ATF2 ATF3 ATF4 ATF6 ATF6B ATF7 ATOH7 BACH1 BACH2 BARHL1 BARHL2 BARX1 BARX2 BATF BATF3 BBX BCL11B BCL6 BCL6B BHLHE22 BHLHE23 BHLHE40 BHLHE41 BSX CDX1 CDX2 CDX4 CEBPA CEBPB CEBPD CEBPE CEBPG CENPB CLOCK CREB1 CREB3 CREB3L1 CREB3L4 CREM CTCF CTCFL CUX1 CUX2 DACH1 DBP DLX5 DLX6 DMRT3 DMRTA1 DMRTA2 DMRTC2 DPF1 DPRX DRGX DUX4 DUXA E2F1 E2F2 E2F3 E2F4 E2F6 E2F7 E2F8 EBF1 EBF3 EGR1 EGR2 EGR3 EGR4 EHF ELF1 ELF2 ELF3 ELF4 ELF5 ELK1 ELK3 ELK4 EMX1 EMX2 EN1 EN2 EOMES ERF ERG ESR1 ESR2 ESRRA ESRRB ESX1 ETS1 ETS2 ETV1 ETV2 ETV3 ETV4 ETV5 ETV6 ETV7 EVX1 EVX2 FERD3L FEV FEZF1 FIGLA FLI1 FOS FOSB FOSL1 FOSL2 FOXA1 FOXA2 FOXA3 FOXB1 FOXC1 FOXC2 FOXD1 FOXD2 FOXE1 FOXF2 FOXG1 FOXH1 FOXI1 FOXK1 FOXK2 FOXL1 FOXN3 FOXO3 FOXO4 FOXO6 FOXP1 FOXP2 FOXP3 FOXR2 GABPA GATA1 GATA2 GATA3 GATA4 GATA5 GATA6 GBX1 GBX2 GCM1 GCM2 GFI1 GLI2 GLI3 GLIS1 GLIS2 GLIS3 GMEB2 GRHL1 GRHL2 GSC GSC2 GSX1 GSX2 HAND2 HES1 HES2 HES5 HES6 HES7 HESX1 HEY1 HEY2 HHEX HIC2 HIF1A HINFP HLF HMBOX1 HMGXB4 HNF1A HNF1B HNF4A HNF4G HOXA1 HOXA10 HOXA13 HOXA2 HOXA4 HOXA5 HOXA6 HOXA7 HOXA9 HOXB1 HOXB13 HOXB2 HOXB3 HOXB4 HOXB5 HOXB6 HOXB7 HOXB8 HOXB9 HOXC10 HOXC11 HOXC12 HOXC13 HOXC4 HOXC8 HOXC9 HOXD10 HOXD11 HOXD12 HOXD13 HOXD3 HOXD4 HOXD8 HOXD9 HSF1 HSF2 HSF4 HSF5 HSFY1 HSFY2 IKZF1 INSM1 IRF1 IRF2 IRF3 IRF4 IRF5 IRF6 IRF7 IRF8 IRF9 IRX3 ISL2 ISX JDP2 JUN JUNB JUND KLF10 KLF11 KLF13 KLF14 KLF15 KLF16 KLF17 KLF2 KLF3 KLF4 KLF5 KLF6 KLF9 LBX1 LBX2 LEF1 LHX1 LHX2 LHX5 LHX6 LHX9 LMX1A LMX1B MAF MAFA MAFF MAFG MAFK MAX MAZ MEF2A MEF2B MEF2C MEF2D MEIS1 MEIS2 MEIS3 MEOX1 MEOX2 MESP2 MGA MITF MIXL1 MLX MLXIPL MNT MNX1 MSANTD3 MSC MSGN1 MSX1 MSX2 MTF1 MXI1 MYB MYBL1 MYBL2 MYC MYCN MYF5 MYF6 MYNN MYOD1 MYOG MZF1 NEUROD1 NEUROD2 NEUROG1 NEUROG2 NFATC2 NFATC3 NFATC4 NFE2 NFE2L1 NFE2L2 NFIA NFIB NFIC NFIL3 NFIX NFKB1 NFKB2 NFYA NFYB NFYC NHLH1 NHLH2 NKX2-2 NKX2-3 NKX2-5 NKX2-8 NKX3-1 NKX3-2 NKX6-1 NKX6-2 NKX6-3 NOTO NR1D1 NR1D2 NR1H4 NR1I2 NR1I3 NR2C1 NR2C2 NR2F1 NR2F2 NR3C1 NR3C2 NR4A1 NR4A2 NR5A1 NR6A1 NRF1 NRL OLIG1 OLIG2 OLIG3 ONECUT1 ONECUT2 ONECUT3 OSR1 OSR2 OTX1 OTX2 OVOL1 OVOL2 PAX1 PAX3 PAX4 PAX5 PAX6 PAX7 PAX8 PAX9 PBX1 PBX2 PBX3 PDX1 PHOX2A PHOX2B PITX1 PITX2 PITX3 PKNOX1 PKNOX2 PLAG1 PLAGL2 POU1F1 POU2F1 POU2F2 POU2F3 POU3F1 POU3F2 POU3F3 POU3F4 POU4F1 POU4F2 POU4F3 POU5F1 POU5F1B POU6F1 POU6F2 PPARD PPARG PRDM1 PRDM4 PROP1 PROX1 PRRX1 PRRX2 RARA RAX RAX2 RBPJ REL RELA RELB REST RFX1 RFX2 RFX3 RFX4 RFX5 RFX7 RHOXF1 RHOXF2 RORA RORB RORC RREB1 RUNX1 RUNX2 RUNX3 RXRB RXRG SCRT1 SCRT2 SHOX SIX1 SIX2 SKOR1 SKOR2 SMAD3 SMAD5 SNAI1 SNAI2 SNAI3 SOHLH2 SOX10 SOX12 SOX13 SOX14 SOX15 SOX18 SOX2 SOX21 SOX4 SOX7 SOX8 SOX9 SP1 SP2 SP3 SP4 SP8 SP9 SPDEF SPI1 SPIB SPIC SREBF1 SREBF2 SRF SRY STAT1 STAT3 TBR1 TBX1 TBX15 TBX18 TBX19 TBX2 TBX20 TBX21 TBX3 TBX4 TBX5 TBX6 TBXT TCF3 TCF4 TCF7 TCF7L1 TCF7L2 TCFL5 TEAD1 TEAD2 TEAD3 TEAD4 TEF TFAP2A TFAP2B TFAP2C TFAP2E TFAP4 TFCP2 TFDP1 TFE3 TFEB TFEC TGIF1 TGIF2 TGIF2LX TGIF2LY THAP1 THAP11 THRB TLX2 TLX3 TP53 TP63 TP73 TWIST1 UNCX USF1 USF2 VAX1 VAX2 VDR VENTX VEZF1 VSX1 VSX2 XBP1 YBX1 YY1 YY2 ZBED1 ZBTB12 ZBTB14 ZBTB18 ZBTB2 ZBTB20 ZBTB22 ZBTB26 ZBTB32 ZBTB33 ZBTB37 ZBTB40 ZBTB42 ZBTB43 ZBTB44 ZBTB45 ZBTB6 ZBTB7A ZBTB7B ZBTB7C ZEB1 ZFP1 ZFP28 ZFP3 ZFP41 ZFP42 ZFP57 ZFP64 ZFP69 ZFP91 ZIC1 ZIC3 ZIC4 ZIC5 ZIM3 ZKSCAN1 ZKSCAN5 ZNF10 ZNF100 ZNF101 ZNF12 ZNF133 ZNF134 ZNF135 ZNF136 ZNF140 ZNF141 ZNF143 ZNF146 ZNF148 ZNF16 ZNF174 ZNF177 ZNF18 ZNF189 ZNF23 ZNF24 ZNF248 ZNF254 ZNF257 ZNF260 ZNF263 ZNF274 ZNF276 ZNF28 ZNF282 ZNF284 ZNF296 ZNF304 ZNF316 ZNF317 ZNF32 ZNF322 ZNF329 ZNF331 ZNF341 ZNF343 ZNF345 ZNF354C ZNF382 ZNF384 ZNF385D ZNF396 ZNF410 ZNF417 ZNF425 ZNF429 ZNF430 ZNF436 ZNF441 ZNF444 ZNF449 ZNF45 ZNF454 ZNF460 ZNF467 ZNF468 ZNF479 ZNF490 ZNF506 ZNF513 ZNF518A ZNF519 ZNF524 ZNF525 ZNF528 ZNF534 ZNF548 ZNF549 ZNF565 ZNF580 ZNF585B ZNF596 ZNF597 ZNF610 ZNF623 ZNF652 ZNF660 ZNF671 ZNF675 ZNF677 ZNF680 ZNF682 ZNF684 ZNF704 ZNF707 ZNF708 ZNF713 ZNF740 ZNF750 ZNF75A ZNF75D ZNF76 ZNF765 ZNF766 ZNF768 ZNF770 ZNF771 ZNF780A ZNF784 ZNF787 ZNF793 ZNF8 ZNF808 ZNF81 ZNF816 ZNF821 ZNF823 ZNF84 ZNF85 ZNF92 ZNF93 ZSCAN1 ZSCAN16 ZSCAN20 ZSCAN23 ZSCAN29 ZSCAN31 ZSCAN4 ZSCAN5A ZSCAN9
Column: 12964_2021_790_MOESM3_ESM.xlsx-JASPAR_-Profile_Cart-Name
Caption: To investigate whether E**2**  Additional file 2. Results of putative transcription factors that can bind to the promoter region of TFE3

Genes (311): ALX3 AR BARHL2 BARX1 BHLHE40 BHLHE41 BSX CDX1 CDX2 CEBPA CEBPB CEBPD CEBPE CEBPG CENPB CLOCK CREB1 CTCF CUX1 CUX2 DBP DLX6 DMRT3 DUX4 DUXA E2F1 E2F4 E2F6 EBF1 EGR1 EGR2 EGR3 EGR4 EHF ELF1 ELF3 ELF4 ELF5 ELK1 ELK3 ELK4 EMX1 EMX2 EN1 EN2 EOMES ERF ERG ESR2 ESRRA ESRRB ESX1 ETS1 ETV1 ETV2 ETV3 ETV4 ETV5 ETV6 EVX1 EVX2 FEV FIGLA FLI1 FOS FOSL1 FOSL2 FOXA1 FOXB1 FOXC1 FOXC2 FOXD1 FOXD2 FOXF2 FOXG1 FOXH1 FOXI1 FOXL1 FOXO3 FOXO4 FOXO6 FOXP1 FOXP2 FOXP3 GABPA GATA2 GATA3 GATA5 GBX1 GBX2 GCM1 GCM2 GLI2 GLIS2 GMEB2 GRHL1 GSC GSC2 GSX1 GSX2 HESX1 HEY2 HIC2 HINFP HLF HMBOX1 HNF1A HNF1B HNF4A HNF4G HOXA10 HOXA13 HOXA2 HOXA5 HOXB13 HOXB2 HOXB3 HOXC10 HOXC11 HOXC12 HOXC13 HOXD11 HOXD12 HOXD13 HSF1 HSF2 HSF4 ID4 INSM1 IRF1 IRF7 ISL2 ISX JDP2 JUN JUNB JUND KLF13 KLF14 KLF16 KLF5 LBX1 LBX2 LEF1 LHX2 LHX6 LHX9 LMX1A LMX1B MAFF MAFK MAX MEF2A MEF2B MEF2C MEF2D MEIS1 MEIS2 MEIS3 MEOX1 MEOX2 MGA MIXL1 MLX MLXIPL MNT MNX1 MSC MSX1 MSX2 MYF6 MZF1 NEUROD2 NEUROG2 NFATC2 NFATC3 NFE2 NFE2L2 NFIA NFIC NFIL3 NFIX NFKB1 NFKB2 NFYA NFYB NHLH1 NKX2-3 NKX2-8 NKX3-1 NKX3-2 NKX6-1 NKX6-2 NOTO NR2C2 NR2F1 NR4A2 NRF1 NRL OLIG1 OLIG2 OLIG3 ONECUT1 OTX1 OTX2 PAX3 PAX4 PAX5 PAX7 PBX1 PDX1 PHOX2A PITX3 PKNOX1 PKNOX2 PLAG1 POU2F1 POU2F2 POU3F1 POU3F4 POU4F1 POU4F3 POU5F1B POU6F1 POU6F2 PRDM1 PROX1 PRRX1 RAX RAX2 REL RELA RFX4 RFX5 RHOXF1 RORA RREB1 RUNX1 RUNX2 RUNX3 RXRB RXRG SCRT2 SHOX SMAD3 SNAI2 SOX10 SOX9 SP1 SP2 SP3 SP4 SP8 SPDEF SPI1 SPIB SPIC SREBF1 SREBF2 SRY STAT1 STAT3 TBR1 TBX1 TBX15 TBX2 TBX20 TBX21 TBX4 TBX5 TCF3 TCF4 TCF7L2 TEAD1 TEAD3 TEAD4 TEF TFAP2A TFAP2B TFAP2C TFAP4 TFCP2 TFE3 TFEB TFEC TGIF1 TGIF2 THAP1 TP63 UNCX USF1 USF2 VAX1 VAX2 VENTX VSX1 VSX2 YY1 YY2 ZBTB18 ZBTB7A ZBTB7B ZBTB7C ZEB1 ZIC1 ZIC3 ZIC4 ZNF143 ZNF263 ZNF354C ZNF740
Column: 12964_2021_790_MOESM3_ESM.xlsx-JASPAR_-Analysis_results-Name
Caption: To investigate whether E**2**  Additional file 2. Results of putative transcription factors that can bind to the promoter region of TFE3

Genes (5): ASPSCR1 MED15 NONO PRCC SFPQ
Column: 12964_2021_790_MOESM2_ESM.docx-0-Fusion_partner
Caption: Antibodies to P-H2AX (Cell Signaling, 803**1**)  Additional file 1. Sequences of probes, primers, siRNAs and shRNAs used, and translocation sites metioned in this study

Paper: PMC8594210
